Paper: PMC8340948
Source: Rummagene, which extracts columns of genes from supplementary tables. Genes are given as human symbols even where the study used another organism, and not in the table's order.

Column: pgen-31-155.nxml--RP_genes
Caption: the cellular process of translations. They are highly conserved genes across different life forms [**2**]  ZNF423 ChIPseq (binding on ribosomal protein genes)RPL4RPL5RPL7RPL7ARPL7L1RPL8RPL9RPL10RPL10ARPL12RPL13RPL15RPL18RPL23ARPL26RPL27RPL28RPL36RPL37RPL38RPL39RPLP1RPS2RPS4XRPS7RPS8RPS12RPS14RPS15RPS16RPS18RPS21RPS24RPS27ARPS27L
Genes (35): RPS14, RPL7A, RPL15, RPS18, RPS16, RPL26, RPL38, RPL28, RPL27, RPLP1, RPS7, RPL39, RPL36, RPL7L1, RPS27L, RPL8, RPL9, RPS8, RPS15, RPL23A, RPL37, RPL10A, RPS24, RPL7, RPL18, RPL12, RPS4X, RPL4, RPL5, RPS27A, RPS2, RPL10, RPS12, RPS21, RPL13
